Source: Rummagene, which extracts columns of genes from supplementary tables. Genes are given as human symbols even where the study used another organism, and not in the table's order.

Genes (921): AARS1, ABCF1, ABHD5, ABLIM1, ABLIM3, ABTB3, ACAD11, ACBD7, ACIN1, ACP3, ACP6, ACTR1A, ACVR1B, ACY1, ADAM15, AGAP3, AGPAT1, AHDC1, AKAP11, AKAP6, AKAP8, AKAP8L, ALDH3A2, ALDH4A1, ALDH6A1, AMOT, ANAPC15, ANKRD35, ANKRD39, ANKRD50, ANP32E, AP1G1, AP1G2, AP2A1, AP2M1, AP3M2, AP5Z1, APBA1, APLF, APOLD1, ARFGAP2, ARFGEF2, ARHGAP33, ARHGEF1, ARL15, ARNT, ARRB1, ARRB2, ARRDC2, ASB6, ASF1A, ASF1B, ASTN2, ATG14, ATG2A, ATL3, ATOSA, ATOSB, ATP10B, ATP1A1, ATP5IF1, ATP6V1H, AUTS2, AVPI1, B9D2, BAHCC1, BCAS1, BCAS4, BCL6, BCL9, BET1, BICD2, BICRAL, BLM, BMF, BMP7, BOD1, BRAT1, BTRC, BUB1, BYSL, C10orf143, C10orf88, C19orf33, C19orf44, C19orf47, C19orf67, C1orf116, C1orf159, C1orf21, C2CD4D, C7, CACNG4, CALCR, CALML5, CAMTA1, CAPN13, CAPSL, CARF, CARM1, CARMIL1, CASQ2, CBY3, CCDC122, CCDC190, CCDC30, CCDC61, CCDC71L, CCM2L, CCN5, CCND1, CCNE1, CCNK, CCP110, CCSER1, CD55, CDC20, CDC23, CDC25B, CDC5L, CDCA3, CDCA4, CDH9, CDK18, CDK19, CDK2, CDK5RAP3, CDK7, CDKN1A, CEBPG, CENPU, CEP112, CEP152, CEP20, CEP85, CERS2, CERS3, CFAP73, CFHR5, CGN, CHD6, CHD8, CHMP4B, CIC, CIT, CITED4, CKS2, CLDN9, CLIP4, CLPB, CLSPN, CLTB, CNBD1, CNNM4, CNOT3, COA6, COL24A1, COL5A1, COPE, CORO1C, COX6B1, COX8A, CPEB4, CREB3L4, CRIP1, CRIP2, CTNNAL1, CTNND2, CTNS, CTPS1, CTSH, CTTNBP2NL, CTU1, CYB561, CYB5D1, CYSRT1, DAAM1, DACT3, DAG1, DBP, DCAF15, DCAF7, DCLK1, DCTN5, DCTPP1, DCUN1D1, DDX27, DDX54, DECR2, DEF6, DEGS2, DEPTOR, DEXI, DFFB, DGCR2, DHODH, DHX34, DLX1, DMXL2, DNAJB11, DNAJB12, DNAJC16, DNAJC22, DNM2, DNMBP, DNPEP, DOK5, DOP1B, DRC10, DRC3, DSP, DTWD1, DUSP10, DYRK2, DZIP3, E2F3, E4F1, EBF3, EDIL3, EEF1G, EEF2K, EFL1, EIF1AD, EIF2AK3, EIF2B4, EIF2D, EIF4B, EIF5A2, ELAC2, ELL, EMP2, EMSY, ENDOG, ENGASE, ENTPD7, EPB41, EPHB3, EPRS1, ERBB3, ERCC4, ESR1, ESRRA, ESRRG, ESYT2, ETHE1, ETV5, EXOSC5, EXT1, EYS, F11R, F12, FABP6, FADS3, FAM110A, FAM110C, FAM156A, FAM168A, FAM20C, FAM216A, FAM219A, FAM222A, FANCA, FASTK, FBF1, FBRS, FBXL18, FBXL19, FBXO27, FBXO28, FBXO46, FDPS, FDXR, FEM1A, FGFR2, FICD, FKBPL, FLRT3, FLYWCH2, FOXA1, FOXJ2, FOXK2, FOXO3, FRAS1, FUT1, GADD45A, GARNL3, GATA2, GATAD2A, GBF1, GCDH, GET3, GFOD1, GHRHR, GID4, GLO1, GLYR1, GMEB2, GMFG, GNA12, GNA13, GNB2, GNMT, GOLGA2, GOLPH3L, GON7, GOT1, GPR146, GPR22, GPR4, GPR78, GPRC5A, GPX6, GRAMD2B, GRHL2, GRK2, GRN, GTF2H4, GTF3C5, GTPBP1, GZF1, H2AC12, H2AC15, H2AC17, H2AC20, H2AC21, H2AC25, H2AX, H2AZ2, H2BC11, H2BC13, H2BC14, H4C3, H4C4, HAT1, HBP1, HDC, HDGFL2, HDGFL3, HINT2, HJURP, HLA-E, HMG20B, HMGB2, HNRNPA1, HNRNPC, HNRNPH1, HNRNPL, HNRNPUL1, HS3ST3B1, HSPA13, HSPA1B, HSPA9, HSPB6, HYKK, ICE1, ID4, IER5, IFIT2, IFNGR1, IFT140, IFT27, IGFLR1, IGSF9, IL26, ILF2, IMPA2, INCA1, INCENP, INKA2, INPP5B, INPP5F, INPP5K, IPPK, IQCJ, ISOC2, ITPR2, JADE1, JUNB, JUND, JUP, KANK2, KANTR, KAT6B, KATNB1, KCNG1, KCNK1, KCTD3, KDM2A, KDM4B, KDM6B, KHSRP, KIFC1, KIZ, KLF13, KLF15, KLHL24, KLHL35, KLLN, KMT5C, KPNB1, KSR2, LAMA5, LAMB4, LAMP5, LARP1, LCN12, LDB1, LDHA, LENG9, LGR4, LIN9, LITAF, LLGL1, LLGL2, LMAN2, LMBR1L, LRCH3, LRP11, LRRC8A, LSM4, LSR, LTBR, LTO1, LYSMD1, LZTS2, MAEA, MAF, MAK, MAML1, MAML3, MAMSTR, MAN1C1, MAP2K3, MAP3K1, MAP3K11, MAP3K13, MAP3K14, MAP7, MAP7D1, MAPK14, MAPK9, MARK3, MCCC1, MCU, MDC1, MECOM, MECP2, MEGF8, MESP2, METTL3, METTL9, MEX3B, MGAT4A, MGAT4B, MIB1, MICALL2, MIS12, MKRN2, MLIP, MMD, MMS19, MOG, MORN3, MOSPD3, MPRIP, MPV17L2, MROH8, MRPL10, MRPL11, MRPL33, MRPL55, MRPS10, MRPS18B, MRS2, MSRB1, MTFP1, MTMR10, MTOR, MTREX, MTSS2, MUCL1, MUS81, MXD3, MYB, MYH10, MYH14, MYH9, MYOF, N4BP3, NAB2, NACA2, NAGA, NAPA, NAT16, NCAPG2, NCBP2L, NCOA3, NDUFAF8, NDUFB9, NDUFS1, NDUFS8, NDUFV3, NECAB1, NECAB2, NEMP1, NEO1, NEURL1B, NFATC2, NFATC2IP, NFATC4, NGDN, NHP2, NIBAN2, NIPAL3, NOLC1, NOP58, NOSIP, NPTN, NR0B2, NRARP, NRBP1, NT5E, NTAN1, NUBP2, NUCKS1, NUDT14, NUDT8, NUP188, NUSAP1, NXT1, ODAD1, ODAPH, OGA, OR1D5, OR5K2, ORMDL2, OS9, OSBPL2, OSBPL9, OSCP1, OTUD7A, OVOL2, P4HB, PACS2, PAF1, PAIP2B, PAQR4, PC, PCDH10, PCOLCE2, PDPK1, PDXK, PDXP, PEBP1, PEF1, PEMT, PER1, PEX11B, PFKFB3, PGP, PGS1, PHB1, PHC2, PHF1, PI4K2A, PI4KB, PIAS3, PID1, PIEZO1, PIF1, PIGL, PIK3C2B, PIK3R3, PIM1, PIN1, PIP4P1, PIP5K1A, PIP5K1B, PITPNC1, PITRM1, PKIA, PKP1, PLAUR, PLBD2, PLK3, PLSCR3, PLXDC2, PMEPA1, PMM1, POLK, POLR2I, POLR3E, POLR3F, POLR3GL, POP7, POU3F1, PPCDC, PPDPF, PPFIA1, PPP1R11, PPP1R12C, PPP1R14A, PPP1R3F, PPP1R7, PPP2R5D, PRDM4, PRDM7, PRICKLE3, PRKAB2, PRKACA, PRKAR2B, PRKCSH, PRKCZ, PRLR, PRMT1, PRMT5, PROM2, PRPF40A, PRR19, PRRC2A, PRRC2B, PRUNE2, PRXL2B, PSEN2, PSMB5, PSMB8, PSMC3, PSMC4, PSMC5, PSMD2, PSMD4, PSMD8, PTEN, PTMS, PTPN1, PTPRF, PWWP2B, PYROXD2, QDPR, QPCTL, QTRT1, RAB11B, RAB11FIP2, RAB15, RAB1B, RAB3A, RAB40C, RAB5IF, RAB6A, RAI1, RAMACL, RANGAP1, RARS1, RASEF, RAVER2, RBBP5, RBBP8NL, RBFOX2, RBM25, RBM4, RBM47, RCN2, RFC2, RFC4, RFX5, RGS9, RGS9BP, RHBDF2, RHO, RHOC, RHOD, RIC8B, RIOX2, RIPOR3, RMND5B, RNF130, RNF169, RNF34, RNF40, RNF41, RNFT2, RP1, RPA1, RPAIN, RPEL1, RPGRIP1, RPIA, RPL13A, RPL26, RPL35, RPP21, RPRD2, RPS12, RPS19, RPS24, RRAS, RRP9, RSBN1, RTEL1, RUFY1, S100A11, SACK1B, SACK1D, SALL4, SAMD10, SAPCD2, SARS2, SAXO6, SCAMP5, SCARB1, SCD, SCIN, SDF2L1, SDHAF2, SEMA3E, SEMA4B, SEMA6C, SEMA7A, SF3A3, SF3B4, SH3GL3, SH3TC1, SHKBP1, SINHCAF, SIPA1L2, SIVA1, SIX1, SKA2, SKP2, SLC16A6, SLC24A3, SLC25A11, SLC25A25, SLC25A28, SLC25A35, SLC25A42, SLC26A5, SLC29A2, SLC2A4RG, SLC2A8, SLC43A2, SLX4IP, SMAD6, SMARCD2, SMC1A, SMCR8, SMIM30, SMIM5, SMLR1, SOAT1, SORBS1, SOX12, SOX2, SOX4, SP2, SPAG4, SPAG7, SPATA2L, SPC24, SPG7, SPHK2, SPINK14, SPOUT1, SPRR2F, SRGAP2B, SRRM1, SRSF1, ST20-MTHFS, STAP2, STARD10, STIP1, STK25, STK40, STXBP1, SULF2, SUN1, SYCP2, SYMPK, SYT7, SYVN1, TAF1C, TAOK1, TARS2, TAX1BP3, TBC1D12, TBC1D17, TBC1D22B, TBCCD1, TCF19, TCP1, TEAD2, TEDC1, TEKT3, TENM4, TESK2, THAP8, THRAP3, TIGD3, TLE3, TLNRD1, TM9SF3, TMEM134, TMEM141, TMEM143, TMEM160, TMEM167A, TMEM205, TMEM245, TMEM52, TMEM53, TNKS, TNS3, TOB2, TOP2A, TOR2A, TPRN, TRA2B, TRAF7, TRAPPC6A, TREX1, TRIB1, TRIM26, TRIM27, TRIM33, TRIQK, TRPS1, TSC1, TSEN34, TSEN54, TSG101, TSNARE1, TSPAN14, TSPAN3, TSR1, TSR3, TTC16, TTF2, TTLL6, TUBB, TUBB4B, TUFT1, TWF1, TXNDC16, TXNIP, TYK2, UBE2C, UBE2H, UBE2L5, UBE2V1, UBFD1, UBL3, UBR3, ULBP1, ULK3, UMODL1, UNC13B, UNK, USP13, USP36, USP5, USP54, USPL1, UTP11, UVRAG, VAX2, VCP, VEPH1, VIL1, VILL, VPS37C, VSIG10, VSTM2A, WASF1, WBP1L, WBP2, WDR25, WDR43, WDR77, WIPI1, WNT9A, YIF1B, YIPF3, YOD1, YPEL1, YTHDF1, YTHDF2, ZBTB22, ZBTB3, ZBTB32, ZBTB7A, ZC3H12A, ZC3H4, ZDHHC24, ZDHHC7, ZER1, ZFAND6, ZFP62, ZHX2, ZKSCAN3, ZMIZ1, ZMYND11, ZMYND8, ZNF133, ZNF184, ZNF185, ZNF213, ZNF219, ZNF322, ZNF414, ZNF444, ZNF648, ZNF691, ZNF77, ZNF782, ZNF785, ZNF81, ZNF823, ZPLD1, ZSCAN12, ZSWIM1, ZZEF1
Column: crc-23-0476-s08.xlsx-MG24H_vs_UNTR_1529_LOST-closest_TSS

Genes (8): ANKRD50, GADD45A, MGAT4B, PKP1, RPS12, SEMA3C, SPTSSB, TMCO1
Column: crc-23-0476-s08.xlsx-MG4H_vs_UNTR_12_LOST-closest_TSS

Genes (52): ACADM, ADAMTS9, ADI1, AGBL5, ARAP2, ATXN7, AZI2, BAG2, CA2, CEP15, CIBAR1, CLN8, CNOT2, CRYBG1, CSRP2, DCAF16, DST, EFCAB7, FAM114A2, FPGT, GLIPR1L1, GLIS3, GMPR2, GPR87, HSPD1, ITGB3BP, IVNS1ABP, KHDC1, KITLG, KLHL28, LIN7C, LPXN, MYO1B, NMD3, NUP37, OTULIN, OXSM, PHLDA1, PPHLN1, PRKACB, RNASEH1, STARD4, TATDN1, TGS1, THAP5, THUMPD3, TMEM161B, TRAF6, TTC6, TYW5, USP15, ZNF692
Column: crc-23-0476-s09.xlsx-GAIN_Bidirectional_78_TSS_Pairs-gene_1

Genes (47): ADPRH, ANKH, B3GALNT1, BEND6, CD109, CDK14, CLCF1, CSRP1, DNAJB9, DOCK8, FAM135A, FOXA1, FRY, GLS, HNRNPD, HSPE1, ICA1, ITGB3BP, LMCD1, LRRC8C, LRRIQ3, MAIP1, MED12L, MFAP3, NCAPG, NDUFB9, NEDD8-MDP1, NGLY1, OSMR, PARPBP, PGGT1B, PGM1, POT1, RAG1, SAP30L, SEC23A, SMIM15, SNX7, SYBU, TAFA2, THOC7, TMEM267, TMEM68, TOGARAM1, YAF2, ZCWPW2, ZFP91
Column: crc-23-0476-s09.xlsx-GAIN_Bidirectional_78_TSS_Pairs-gene_2

Genes (145): AARS1, ABHD3, ANKRD11, ANKRD27, AP3M2, APLF, ASF1B, ATP5PB, ATPAF2, B9D2, BLOC1S3, BMPR2, BRF1, C14orf119, C19orf44, C19orf47, C1orf21, CARF, CCDC122, CCHCR1, CDC20, CDK2, CDYL, CEP104, CFAP119, COPE, CREB1, DCTN5, DHCR7, DOLK, DOP1B, DTWD1, DZANK1, EARS2, EFL1, EHHADH, EIF1AD, EIF2AK3, GDI2, GOT1, GPN3, H2AC13, H2AC20, H2AC25, H2AC6, H2AC8, H2AZ2, H2BC11, H2BC12, H2BC14, H2BC15, H3C12, HDAC11, HMG20B, IFT140, IMP3, INCA1, INKA2, INPP5K, JUND, KANTR, KMT5C, LIN52, LMBRD2, LRRC8A, MAPK9, MGAT1, MRPL11, MRPS12, MYH9, NDUFS8, NECAP1, NIPAL3, NUBP2, NUP88, OGA, OIP5, ORMDL2, PAF1, PEBP1, PFKFB2, PLD2, POLD4, POLK, POLR1C, POLR3GL, POU3F1, PPM1B, PPP1R13B, PRKACA, PRKCSH, PRKCZ, PRMT5, PROSER3, PSMC5, PSMF1, PTEN, PTRH1, RAB1B, RFX5, RNF34, RNF41, RNFT2, RPL35, RPP25, RRP9, RSBN1, SCD, SCNM1, SKA2, SLC25A11, SLC39A1, SMC1A, SMIM5, SMIM7, SMYD4, SNX17, SOCS3, SOX12, STAP2, STARD5, STX5, SWSAP1, SYMPK, TBC1D17, TBCCD1, TCP1, TEPSIN, THAP8, TMEM14B, TNPO1, TOM1L2, TOP3A, TPCN1, TSC1, TXNDC16, UBR7, USP5, UVRAG, YY1, ZBTB9, ZC3H12A, ZDHHC24, ZFAND2A, ZNF225
Column: crc-23-0476-s09.xlsx-LOST_Bidirectional177_TSS_Pairs-gene-1

Genes (116): ACIN1, ACTN3, AKT1S1, ALDH6A1, ANAPC5, ANKRD34A, ANP32E, ARPC5L, BANF1, BLM, CALR3, CAPN15, CCDC85C, CDCA3, CDR2, CERT1, CRAMP1, CREB3L4, CTNS, DDX19B, DDX49, DFFB, DNAJB11, DPY19L3, DRC10, DRC3, EIF2B4, FAM216A, FAM227B, FBXL19, FBXO48, FOXA3, FTSJ3, GFI1B, GID4, GMEB2, GON7, GPR137C, GSK3A, H2AC11, H2AC14, H2AC15, H2BC13, H2BC17, H2BC21, H2BC26, HSPB6, KIF1C, KLLN, KPNB1, KYAT1, LACC1, LYSMD1, MAP3K13, MED29, MFSD12, MIB1, MPND, MRPL18, NABP2, NDUFAF8, NUP188, NUSAP1, ODAD3, PACS2, PALB2, PARP3, PELI3, PEMT, PLD3, PMEL, POLR3F, PRKAB2, PRR11, RAB11FIP2, RBM15, RECQL5, RFX1, RGS9BP, RIBC1, RNF167, RNF40, RPA1, RPAIN, SACM1L, SAMD4B, SARNP, SARS2, SAXO2, SCAMP5, SKP2, SMCR8, SP2, SPG7, SPRING1, SPSB3, STPG1, TCF19, TDRKH, TLNRD1, TMEM38A, TMEM91, TRAPPC6A, TRMT61A, TSNARE1, TTC16, TTF2, UBFD1, USP54, VIM, VSIG10, WDR12, WDR62, WDR77, YIPF3, YOD1
Column: crc-23-0476-s09.xlsx-LOST_Bidirectional177_TSS_Pairs-gene_2

Genes (196): AARD, ADAM22, AHCYL2, AIG1, AKAP9, AKNAD1, ALG13, ARID5B, ARL14EP, ASAH2B, BAG3, BHLHE40, BIN1, C6orf141, CAAP1, CADPS2, CALHM6, CCNJL, CFDP1, CLCN3, CLN8, CNR1, COL12A1, COMMD2, COMMD9, COX18, CP, CPOX, CTH, DCBLD1, DCK, DCLK1, DDAH1, DECR1, DENND1B, DHX36, DLC1, DMAC2L, DNAAF2, DNAJC10, DNAJC6, DTWD2, EGLN3, EMB, EOMES, ESD, ESRP1, FAXC, FBXO4, FGF12, FGF13, FSD1L, GAB2, GALNTL6, GBE1, GDPD1, GEM, GEMIN2, GEMIN8, GLRX2, GNPDA2, GPR39, GPX3, GRB14, GULP1, HACD1, HIKESHI, HINT3, HS3ST1, HSD17B4, HSF2, HSPA4L, HSPB8, HTR1E, IDNK, IFT70A, IGF1R, IL15RA, IL17RC, ISCA1, ISG20, KCTD3, KHDC1, KIAA0040, LAMC2, LEKR1, LRIG3, MAP1LC3C, MAP2K3, MAT2B, MFSD1, MLKL, MRPL3, MSI2, MYNN, MYO5A, NCEH1, NDUFAF6, NDUFB4, NFU1, NIPSNAP3B, NLGN1, NPC1, NT5E, NTNG1, NUDT12, NUDT9, OGFRL1, OSBPL7, OTUD4, P2RY1, PALM2AKAP2, PAWR, PCLO, PEX2, PIP5K1B, PLD1, PLOD2, PLSCR1, PPP4R2, PRDX4, PRELID2, PRKCH, PRMT3, PRMT6, PRNP, PROCR, PROS1, PSMD6, PXDN, QNG1, RASEF, RETREG1, RGS20, RHOBTB1, RHOBTB3, RIMS1, RINT1, RMDN1, RNF180, S100A10, SERPINB8, SGMS1, SGMS2, SGPP1, SH3BGRL2, SKIL, SLC1A4, SLC22A4, SLC31A2, SLC41A2, SLC7A11, SLC9A2, SLCO4C1, SMAP1, SMARCA5, SMIM30, SMPD1, SNAP91, SNX10, SPAG9, SPATA6, SPATS2L, SQOR, SRPRB, ST8SIA1, STARD8, STEAP4, STK40, SUMF1, TCEANC, TEC, TES, TFAM, TGFBI, TMA16, TMEM106B, TMEM135, TMEM243, TMEM268, TMEM37, TMEM39A, TMEM45A, TOM1L1, TRIM36, TSC22D2, TSEN15, UBASH3B, UPP1, XIAP, XPC, YTHDC2, ZNF33A, ZNF33B, ZNF680, ZNHIT6
Column: crc-23-0476-s09.xlsx-PROMPT_GAIN_238_Pairs-gene

Genes (387): ABCF1, ABTB3, ACP6, ADAM15, AKAP11, AKAP8, AKAP8L, ANAPC15, ANKRD23, AP2A1, APOLD1, ARL15, ARNT, ARRB2, ARRDC2, ASB6, ATAD2, ATG14, ATP5IF1, AVPI1, BCAS1, BCL9, BMP4, BOD1, BRAT1, BTRC, BUB1, C1orf116, CACNG4, CANX, CARM1, CCDC30, CCDC71L, CCM2L, CCND3, CCNE1, CD55, CDC23, CDC25B, CDC5L, CDCA4, CDK18, CDKN1A, CDKN1B, CEBPG, CENPU, CEP152, CEP20, CERS2, CHD8, CIT, CITED4, CKS2, CLIP4, CLPB, CLSPN, CLTB, CNNM4, CNOT3, COL5A1, COQ8A, CORO1C, COX6B1, CPEB4, CRIP2, CRYBG2, CTSH, CTTNBP2NL, CTU1, CYB561, CYSRT1, DAG1, DAXX, DCAF15, DCAF7, DCUN1D1, DDX27, DECR2, DEXI, DGCR2, DHODH, DLX1, DNAJC22, DNMBP, DUSP10, E2F3, E4F1, EBF3, EEF1G, EIF2D, EIF4B, EIF5A2, ELL, ENDOG, ENGASE, ENTPD7, EPB41, EPRS1, EPS8, ERBB3, ESRRA, ESYT2, ETV5, F11R, FADS3, FAM110A, FAM156A, FAM168A, FAM20C, FANCA, FASTK, FBXO46, FCMR, FDPS, FDXR, FICD, GADD45A, GARNL3, GATAD2A, GBF1, GCDH, GFOD1, GNA12, GNA13, GNB2, GOLPH3L, GRN, GSE1, GTF2H4, GTF3C5, GZF1, H3-3B, H4C3, H4C4, HJURP, HLA-DMA, HLA-E, HMGB1, HNRNPC, HNRNPH1, HS3ST3B1, HSPA1B, HYKK, ICE1, IFNGR1, IFT27, IGFLR1, IGSF9, ILF2, INCENP, INPP5B, INPP5F, IPPK, ISOC2, ITPR2, JADE1, KANK2, KCNG1, KDM2A, KDM4B, KHSRP, KIZ, KLF15, KSR2, LCN12, LDB1, LDHA, LIN9, LIPA, LITAF, LLGL2, LMAN2, LMBR1L, LRCH3, LRP11, LSM4, LSR, LTO1, MAEA, MAML1, MAMSTR, MAN1C1, MAP2K3, MAP3K1, MAP3K14, MAPK14, MARK3, MCCC1, MCF2L2, MCU, MECP2, METTL3, METTL9, MGAT4A, MIA3, MICA, MKRN2OS, MOSPD3, MPRIP, MPV17L2, MRPL33, MRPL55, MRPS10, MTMR10, MTOR, MTSS2, MYH10, NAGA, NAPA, NCAPG2, NCOR1, NDUFV3, NEMP1, NEO1, NEURL1B, NFATC2, NFATC2IP, NGDN, NHP2, NOP58, NPTN, NRARP, NRBP1, NUCKS1, NUDC, NXT1, OPA3, OSBPL2, OSCP1, PAIP2B, PC, PDPK1, PDXK, PER1, PFKFB3, PGP, PHB1, PI4K2A, PIF1, PIGU, PIK3C2B, PIM1, PIP4P1, PIP5K1A, PIP5K1B, PITPNC1, PLAUR, PLK3, PLXDC2, PMM1, POLR3E, POP7, PPDPF, PPFIA1, PPP1R12C, PPP1R3F, PPP2R5D, PRDM4, PRKAR2B, PRRC2A, PSEN2, PSMC4, PSMD2, PSMD4, PSTK, PTPN1, RAB5IF, RAB6A, RANGAP1, RAVER2, RBBP5, RBFOX2, RBM25, RBM4, RBM47, RCN2, RFC2, RGS9, RHBDF2, RHOC, RMND5B, RNF130, RNF169, RPL13A, RPP21, RPS12, RPS19, RPS24, RPS6KA2, RUFY1, RUNX1, SALL4, SAPCD2, SAXO6, SCNN1A, SDF2L1, SEMA6C, SEMA7A, SF3A3, SF3B4, SH3GL3, SINHCAF, SIVA1, SLC24A3, SLC25A25, SLC25A35, SLC29A2, SLC2A8, SLC43A2, SLC8B1, SMAD6, SMARCD2, SOAT1, SORBS1, SOX2, SOX4, SPACA6, SPATA2L, SPC24, SPECC1, SPINT2, SPOUT1, SRRM1, SSR1, STIP1, STK25, SUN1, TARS2, TBC1D12, TEDC1, TESK2, THRAP3, TIGD3, TIPIN, TLE3, TM9SF3, TMEM134, TMEM52, TNKS, TOP2A, TPRN, TRA2B, TRAF2, TREX1, TRIB1, TRIM26, TSPAN3, TTLL6, TUBB, TUBB4B, TUT1, TXNIP, TXNRD1, TYK2, UBE2V1, UBL3, ULBP1, ULK3, UNC13B, USP13, USP36, UTP11, UTRN, VBP1, VCP, VEPH1, VSIG10, WBP1L, WBP2, WDR43, YIF1B, YPEL1, YTHDF1, YTHDF2, ZBTB3, ZER1, ZMYND8, ZNF184, ZNF219, ZNF322, ZNF444, ZNF700, ZNF77, ZNF81, ZNF823, ZSCAN31, ZSWIM1
Column: crc-23-0476-s09.xlsx-PROMPT_LOST_424_pairs-gene

Genes (147): ABCA1, ABCB4, ABCC3, ACTN1, ADGRV1, ADRB2, ANK3, ANO5, ANXA2, ASPRV1, ATG16L1, ATP8B4, ATP9A, BATF, BCAR1, BEND5, BRIP1, BZW2, C19orf33, C1orf105, C3orf52, C4orf51, C9orf72, CAST, CCDC171, CEMIP2, CHRM4, CLDN4, CLEC3A, COBL, COBLL1, CORO1C, COX7A2L, CPNE3, CPNE4, CTBP2, DAAM1, DDX43, DENND11, DEPDC1B, DHRS7, DLG5, DNAJC12, DUSP6, EFNA5, EGLN3, EIF2AK3, ELK3, EML5, ENTPD3, FAM174B, FAM184A, FGGY, FNDC9, G2E3, GALNT11, GAREM1, GNAT3, GRB10, GSK3B, IDS, IGFBP3, ITGB6, KAT2B, KIAA0586, KIAA1217, KIDINS220, LDB3, LEPROT, LGR5, LHFPL2, LRRC1, LSMEM1, MAF, MBNL1, MDH1, MFSD2B, MMP17, MSI2, MYEOV, MYRIP, NAV2, NDUFB9, NKAIN3, NOS1, NR2F2, NR5A2, NRCAM, NUAK1, OSBPL7, PAWR, PCDHAC2, PDE4D, PDLIM5, PFKP, PHF3, PHTF2, PIK3C2G, PKIB, PLB1, PLSCR2, PPM1E, PREP, PREX1, PRICKLE2, PRKCH, PRKD1, PTPRQ, RBM47, REDIC1, RETREG1, RFTN2, RUNX1T1, RUNX2, S100A10, SAMD4A, SFSWAP, SLC1A3, SLC25A13, SLC25A51, SLC8A3, SLCO3A1, SMYD3, SNTB1, SOCS2, SRGAP1, ST8SIA1, STARD13, STN1, STX1A, SUSD1, SYNPR, SYTL2, THEMIS, TMC1, TMEM131L, TMOD3, TNFSF18, TNK2, TOP2B, TPD52, TRAM2, TRIB1, TRIM37, TRIO, USP32, WWP1
Column: crc-23-0476-s10.xlsx-Gene_Body_GAIN_241_TSS-closest_TSS

Genes (67): AHDC1, AMOT, ANKRD17, AP5Z1, ARFGEF2, ATP6V1H, AUTS2, BCCIP, C5orf46, CASQ2, CAV2, CCND1, CCSER1, CFHR5, CPB2, CUEDC1, DCLK1, DDX19A, DLG2, EPS15, EXT1, FAM174B, FLRT3, FMN2, FRMD6, GPR22, GRHL2, HIVEP2, KIF17, LLGL2, MBOAT1, MMP16, MYH14, NCKAP5, NCOA3, NFIB, ODAPH, OXR1, PGS1, PHF14, PIEZO1, PLEKHA6, PLOD2, PRKAG2, PTMS, PTRH2, QDPR, RAB15, RAB35, RIN2, RMND5B, RXRA, SACK1B, SGSM2, STAT1, SYT6, TATDN1, TLE3, TNS3, TRIM37, UBA5, USP32, VAV2, ZDHHC7, ZHX2, ZNF704, ZSCAN12
Column: crc-23-0476-s10.xlsx-Gene_Body_LOST_101_TSS-closest_TSS

Genes (336): ABCA1, ACTL7B, ACTN1, ADAM28, ADAMTS9, ADGRF1, ADRA2A, AGTPBP1, ALX1, ANGPTL3, ANKH, ANKRD33B, ANKRD46, APOBEC4, APPBP2, ARB2A, ARL4A, ARPP21, ARX, ASB2, ATP2B4, ATXN1, ATXN7L1, AZIN1, B4GALNT2, BCAS1, BEND5, BMPER, BRINP2, C14orf132, C17orf58, C17orf67, C4orf51, C8orf89, CCDC80, CCDC83, CCN6, CD28, CDH18, CDK14, CLIC5, CLMN, CLVS2, CLXN, CNOT1, COL19A1, COL1A2, COQ2, CPN2, CRISPLD2, CSMD3, CSNK1G3, CUX1, CWC27, CXCR4, CYP24A1, CYP27C1, CYRIB, DBX1, DCDC2C, DCT, DEFA6, DIPK2A, DKK1, DMRTA2, DNAAF11, DNAAF6, DNAH5, DNM3, DOK5, DPT, DPYD, E2F7, EBF1, ECHDC3, EDEM3, EIF4A2, ELF3, EML4, EMSY, EN1, ENPP1, EPAS1, EPGN, EPHA3, EPHA7, EREG, ESRRG, F13B, FANCE, FAXDC2, FBXO32, FBXO33, FEZ2, FGF1, FGFBP1, FNDC3B, FOXP1, FRK, FSCB, GALNT15, GALNT2, GAP43, GARIN2, GASK1B, GCM1, GEM, GLI2, GMNC, GOLGA4, GPA33, GPAM, GPM6A, GPR101, GRIA1, GRID1, GRIK2, GSK3B, GTF2A1, HAS2, HDAC8, HECTD1, HECW2, HES1, HFM1, HHLA1, HINT1, HOXB1, HRH1, HSP90AB1, ICOSLG, IL1RAPL2, IL36R, IL7, INSM2, IRX2, ITGAV, ITPRIP, KAT2B, KCND3, KCNF1, KCNJ2, KCNK9, KCTD3, KICS2, KLHL25, KLHL31, KRABD3, KRT80, KYNU, LAMB1, LCA5, LDHAL6B, LHFPL6, LIMCH1, LMTK2, LPCAT1, LPIN1, LPP, LRRC17, LRRC4C, LTA4H, LUZP2, LYSMD2, LYSMD4, MAB21L2, MACC1, MAP3K7, MARCHF10, MBL2, MBOAT2, MDM4, MED13, MEF2A, MEI4, MIS18BP1, MIX23, MRPS5, MS4A8, MTRR, MTSS1, MYO1B, MYO5C, MYO7A, MYPN, NABP1, NAV1, NAV2, NCOA3, NDRG1, NEGR1, NELL2, NMRK1, NOG, NPR3, NRCAM, NRG3, NTRK2, NUDT9, NVL, ONECUT1, OSGIN2, OTULINL, PAH, PALLD, PAPSS1, PAQR8, PARD6B, PCP4, PCSK9, PDP1, PFDN4, PHLDA1, PHLDA3, PI4KB, PIGT, PKP1, PLEKHH2, PLSCR2, PLSCR4, PMAIP1, PMEPA1, PNPT1, PODXL, PPM1D, PPM1E, PPP2R2A, PRDM6, PRDM9, PREP, PRICKLE2, PRL, PRMT6, PROC, PRUNE2, PSEN2, PSKH2, PSMD6, PTGER4, PTPN1, PTPN14, PTPN4, PXDN, PYGB, PYGL, RAB32, RAD54B, RAP2B, RAPGEF1, RDX, RELN, RICTOR, RIPOR3, RNASE3, RPTN, RRAS2, RUNX1, SACK1A, SCRG1, SDC1, SEMA3C, SEMA3E, SEMA4B, SERINC5, SERP1, SERPINB5, SH2D4B, SH3BGRL2, SHB, SIM1, SLC13A4, SLC4A7, SLC9A2, SMAD3, SNTN, SOD3, SOX5, SP8, SPRED2, SSH2, STAM2, STAT4, STK24, STK39, STK40, STRA8, SUCLG2, SUCNR1, SUCO, SULF2, SUMF1, SYPL1, SYTL2, TAFA1, TANK, TBPL2, TBX4, TENT5A, TFAP2B, TFAP2C, TFDP3, TFF2, TKT, TLE1, TLK1, TM4SF18, TMC1, TMCC2, TMEM161B, TMEM17, TMEM184C, TMEM38B, TNFRSF21, TOB1, TOP2B, TOPBP1, TRIB1, TRIQK, TRPS1, TSC22D2, TSC22D3, TTC32, UBE2E1, VAV3, VIT, WASL, WSB1, WWC3, WWP1, YTHDC1, YWHAZ, ZBED2, ZDHHC2, ZNF532, ZNF608, ZSWIM6
Column: crc-23-0476-s10.xlsx-Intergenic_GAIN_574_TSS-closest_TSS

Genes (148): ABHD2, ABLIM1, ABLIM3, AKAP6, ANKRD35, APBA1, ARRB1, ARSG, ASTN2, ATP1A1, B3GLCT, BAIAP3, BCAS1, BCAS4, BCDIN3D, BCL6, BICRA, BMF, BMP7, C19orf67, C7, CACNG4, CARM1, CAV3, CCDC190, CCDC59, CCN5, CCNE1, CDH18, CDK6, CDYL2, CHD6, CIP2A, CIPC, CLDN9, CLPSL2, COBL, CPEB2, CTNND2, CYP51A1, CYRIA, DEF6, DEGS2, DEPTOR, DYRK2, ELF1, ELF3, EMC2, EMP3, ESR1, EVL, EYA2, FABP6, FAM110C, FGFR2, FOXP1, GPR78, GPRC5A, GPX5, GRB14, GSE1, HDGFL3, HES1, HMGCLL1, HPD, IER5, IQCJ-SCHIP1, KCTD3, KLHL4, LAMP5, MECOM, MESP1, MICALL2, MMD, MORN3, MTFP1, MYH9, MYOF, N4BP3, NAT16, NCKAP5, NCOA3, NEURL1B, NKAIN1, NR2F2, NRCAM, NT5E, NUDT7, OR1D5, OR5K1, OSGIN2, PCOLCE2, PKP1, POLR3GL, PPP5C, PRDM7, PRICKLE2, PRICKLE3, PRLR, PRR14, PRRC2B, PTPRF, PWWP2B, PWWP3B, QTRT1, RARS1, RASA2, RGPD3, RHO, RPEL1, RPGRIP1, RYR1, SEMA4B, SH3TC1, SIX1, SLC13A1, SLC16A7, SNTB1, SPO11, SPRR2F, SPTSSB, SSR1, STK24, STK31, SULF2, SYCP2, TAF1C, TAOK3, TBX4, THAP5, TMEM217, TPCN1, TRIM33, TRPS1, TSPAN14, TTC6, TWF1, UBE2V1, UMODL1, VPS13C, VPS37C, ZBTB32, ZFHX3, ZMIZ1, ZNF185, ZNF287, ZNF648, ZSWIM2
Column: crc-23-0476-s10.xlsx-Intergenic_LOST_251_TSS-closest_TSS

Genes (41): AOPEP, AQP3, ARPIN, ATP2A3, ATXN7, CEP170B, CERS2, COG3, CORO7, CSRP1, CUX1, EPHB4, EXOC3L4, FAM178B, GLIS2, GRAMD1A, IER5, ITGB4, ITGB6, KDM6B, LYZL1, MB21D2, MISP3, NANOS3, NRP1, OPTC, PAK4, PDXK, PPP1R15B, PROC, RAI1, S100A10, S100A11, SACK1B, SDC1, SH3GL1, SIK1, TGFB2, THADA, TMBIM1, TPM4
Column: crc-23-0476-s12.xlsx-Cluster_C-Closest_TSS

Genes (7): GRHL2, IQANK1, LYNX1, PLEC, PSCA, TRIB1, YWHAZ
Column: crc-23-0476-s12.xlsx-Cluster_D-Closest_TSS

Genes (62): ABHD11, ACTG1, AGPAT2, ANAPC11, ARRDC1, BCAS4, CALML5, CCDC57, CCDC85C, CCND1, CLDN4, COL9A3, CRIP1, CRIP2, CUEDC1, CUX1, CYB561, DEGS2, DLG5, EEIG1, ERN1, GREB1, HS6ST1, HSPB1, IFT122, JUP, KDM2A, KPNA7, KRT19, KRT8, LAMA5, LLGL2, METRNL, MRGBP, MSI2, MYEOV, MYO5C, NACC2, NBPF1, NIBAN2, NRARP, OSBPL2, PARD6B, PAWR, PEDS1-UBE2V1, PTK6, RAD9A, RARA, RHOD, SDC4, SEMA4B, SLC6A6, SOCS3, SPATA2, SPDEF, SULF2, SULT2B1, SYT12, TNS2, VAV2, VPS37C, ZMYND8
Column: crc-23-0476-s12.xlsx-Cluster_E-Closest_TSS

Genes (44): ACTB, AHNAK, BCAR1, CELSR2, CIC, CTDSP1, DDIT4, DNAJB12, DUSP1, FOSL2, GSE1, IGF1R, IRF2BPL, ISG20, MAFK, MBTPS1, MIDEAS, MIDN, MYOF, PIM3, PKM, PLXNB2, POMT2, PRSS8, PSAP, PWWP2B, RNF223, SBNO2, SETD1B, SPIRE2, TFAP2A, TNRC18, TNS3, TRIB3, UBC, ULK1, UPK2, UQCC4, VAC14, ZBTB7B, ZC3H4, ZDHHC7, ZFP36L1, ZMIZ1
Column: crc-23-0476-s12.xlsx-Cluster_F-Closest_TSS

Paper: PMC11019832
